Source: Rummagene, which extracts columns of genes from supplementary tables. Genes are given as human symbols even where the study used another organism, and not in the table's order.

Genes (133): ABHD4 ABHD5 ACR APEH C1RL CELA1 CELA2B CELA3A CLPP CMA1 CORIN CPVL CTRB1 CTRB2 CTRC CTRL CTSA CTSG DPP4 DPP7 DPP8 DPP9 ELANE F11 F2 F5 F7 F8 FAP FURIN GZMA GZMB GZMH GZMK GZMM HABP2 HP HPR HTRA1 HTRA2 HTRA3 HTRA4 IMMP1L IMMP2L KLHDC8A KLHDC8B KLK1 KLK10 KLK11 KLK12 KLK13 KLK14 KLK15 KLK2 KLK3 KLK4 KLK5 KLK6 KLK7 KLK8 KLK9 KLKB1 LONP1 LONP2 MASP1 MASP2 MBTPS1 MEST OVCH1 OVCH2 PAMR1 PARL PCSK1 PCSK2 PCSK4 PCSK5 PCSK6 PCSK7 PCSK9 PLAT PLAU PRCP PREP PREPL PROZ PRSS1 PRSS16 PRSS21 PRSS22 PRSS23 PRSS27 PRSS33 PRSS35 PRSS36 PRSS38 PRSS48 PRSS50 PRSS53 PRSS55 PRSS58 PRSS8 PRTN3 RELN RHBDD1 RHBDD2 RHBDF1 RHBDF2 RHBDL1 RHBDL2 RHBDL3 SCPEP1 SEC11A SEC11C ST14 TMPRSS11A TMPRSS11B TMPRSS11D TMPRSS11E TMPRSS11F TMPRSS12 TMPRSS13 TMPRSS2 TMPRSS3 TMPRSS4 TMPRSS6 TMPRSS7 TMPRSS9 TPP1 TPP2 TPSAB1 TPSD1 TPSG1 TYSND1
Column: EMS84593-supplement-Supplementary_Data_1.xls-AMO026TT-Gene_Symbol
Caption: screened a human serine protease siRNA library that targets known and predicted serine proteases (**Supplementary Data 1**)  Human-serine proteases siRNA library. List of siRNAs targeting known and predicted serine proteases (library was purchased from Ambion)

Paper: PMC6861130
